Gene lists read by software from the paper's tables and supplementary files (Rummagene). Names were converted to human gene symbols, whatever the organism studied; row order is not kept.

Genes (88): AGR2, ALB, ALDH1A1, ALDH3A1, ANXA6, ASPH, BGN, CALR, CAPS, CKAP4, CKB, CLTC, CLU, CORO1A, COX5A, CTNNA1, CTSD, DBT, EZR, GAPDH, GBP6, GPI, GSTA1, GSTP1, H2BC12L, H4C9, HBB, HSPA5, HSPB1, HSPD1, KCTD12, KHSRP, KRT13, KRT14, KRT15, KRT16, KRT17, KRT18, KRT19, KRT5, KRT6A, KRT8, LAP3, LGALS7, MATR3, MDH2, MVP, MYH9, NDUFS3, NPM1, NUCLEOLIN, OGN, PDIA3, PGK1, PKM, PRDX1, PRDX2, PSMC1, PSMC4, RPL12, RPS7, S100A11, S100A8, S100A9, SCN2A, SDHA, SELENBP1, SERPINA1, SERPINB3, SERPINC1, SERPINH1, SET, SNRNP200, SOD2, SPATA18, SPTAN1, SRSF5, SSB, SUB1, TF, TKT, TOMM22, TUBB, TUBB4B, UBA1, VCL, VDAC1, WARS1
Column: JBB2012-510418.nxml--Name
Caption: labeling and 2D LC-MS/MS, among which 49 upregulated and 47 downregulated proteins in HLSC (**Table 2**)  Differential expressed proteins in LCM-purified HLSC and NHBE identified by mass spectrometryKRT8KRT19ALBKRT5MYH9TUBB2CHSPD1PKM2SPTAN1KRT17GAPDHHSPA1A/1BSERPINB3KRT18KRT6ASERPINA1HBBCLTCHSPA5PDIA3ALDH1A1KRT16EZR4ACTN4KRT15GSTP1MVPUBA1TKTCALRPGK1LOC654188PRDX1NCLAGR2HBAH2BFSGSTA1BGNKRT13KRT14GPIS100A9CTNNA1HIST1H4IFLJ75174NPM1ANXA6SERPINH1HSPB1TFTUBBCKBVCLWARSCAPSRPS7OGNCTSDSPATA18IGHG2MATR3SEPT2MDH2CLUIGHA1S100A8ALDH3A1ASPHPRDX2COX5ASSBKCTD12SETVDAC1SERPINC1NDUFS3PSMC4PSMC1CKAP4ASCC3L1DBTKHSRPLAP3RPL12LGALS7SOD2SELENBP1GBP6SFRS5CORO1ASUB1TOMM22SDHAS100A11

Paper: PMC3303868
